Paper: PMC11462062
Source: Rummagene, which extracts columns of genes from supplementary tables. Genes are given as human symbols even where the study used another organism, and not in the table's order.

Column: fphys-15-1465817.nxml-TABLE_3-Gene_symbol
Genes (25): FGFR3 SLC8A1 SLC20A2 CALCR CYP24A1 SLC20A1 SLC34A2 GAPDH CASR VDR SLC34A1 TRPV6 CYP2R1 FGFR4 CYP27A1 FGFR1 DBP CA2 PTH1R CALB1 FGFR2 ATP2B1 SLC26A9 RXRA RXRG
